Gene lists read by software from the paper's tables and supplementary files (Rummagene). Names were converted to human gene symbols, whatever the organism studied; row order is not kept.

Genes (5): SMN1, DHX9, LBR, RHOA, TCFL5
Column: 12893_2019_Article_560.nxml--Invaded_artery
Caption: used in three cases due to inadequate length for a direct end-to-end anastomosis (Table **2**)  Surgical OutcomesARHARHACHA & PHACHAPHASMACHA & SMA

Paper: PMC6785878
